Paper: PMC8054196 (part 1 of 2)
Gene lists read by software from the paper's tables and supplementary files (Rummagene). Names were converted to human gene symbols, whatever the organism studied; row order is not kept.

Column: jitc-2020-002071supp004.xlsx-HLA-I_tissue-exclusive_IDs-Unnamed_5
Genes (12): RTL4, NRG2, INS, WDR93, SOX2, ENDOU, DRC1, LIPK, KCNK2, MSX2, GUCY2D, LHX6

Column: jitc-2020-002071supp004.xlsx-HLA-I_tissue-exclusive_IDs-Unnamed_6
Genes (16): PNMT, UCP2, FREM3, KCNJ4, HESX1, DGKB, KLRC1, STRC, MGAT3, CLDN1, EDIL3, MXRA5, TGM6, PI16, OOSP2, FAM3D

Column: jitc-2020-002071supp004.xlsx-HLA-I_tissue-exclusive_IDs-Unnamed_8
Genes (15): SPAG1, HIPK4, LSM2, LRFN3, CNTF, JPH3, VWA3B, TERB1, CHST6, CD33, TNMD, CLCN2, TRA2A, DRD3, CDKL4

Column: jitc-2020-002071supp004.xlsx-HLA-I_tissue-exclusive_IDs-Unnamed_12
Genes (12): RP1L1, UCP3, PTPRQ, FCRL6, ACKR3, PCSK4, LIPJ, BRIP1, FLRT2, CALCA, VWDE, XKR5

Column: jitc-2020-002071supp004.xlsx-HLA-I_tissue-exclusive_IDs-Unnamed_17
Genes (11): CORIN, XAGE5, CCR8, DNER, RHBG, NOX3, NCS1, VEGFA, APOM, PRG4, NTF3

Column: jitc-2020-002071supp004.xlsx-HLA-I_tissue-exclusive_IDs-Unnamed_22
Genes (12): BACH2, THTPA, NR2E1, VASH1, DCDC2, FMOD, TGM1, SRY, SIRPG, EPHA4, DRD2, OR1J4

Column: jitc-2020-002071supp004.xlsx-HLA-I_tissue-exclusive_IDs-Unnamed_26
Genes (9): PTTG1, CTRB1, CCDC8, RHD, LYRM9, NLRP4, ZIC5, LMOD3, BATF2

Column: jitc-2020-002071supp004.xlsx-HLA-I_tissue-exclusive_IDs-Unnamed_29
Genes (8): BCO2, YAE1, CFHR5, SDC2, NPR1, SPICE1, SMIM5, CHST9

Column: jitc-2020-002071supp004.xlsx-HLA-I_tissue-exclusive_IDs-Unnamed_31
Genes (8): NDP, SCEL, NAT14, ISLR, HMX1, MAGI1, TNNI2, KLK1

Column: jitc-2020-002071supp004.xlsx-HLA-I_tissue-exclusive_IDs-Unnamed_32
Genes (7): PDX1, NPY, MYO3B, ICAM5, RGS16, ACYP1, AMER1

Column: jitc-2020-002071supp004.xlsx-HLA-I_tissue-exclusive_IDs-Unnamed_34
Genes (9): SERPINE1, TRIL, GRID1, TYW3, PROM2, CXCL3, ICMT, BEST2, MEI4

Column: jitc-2020-002071supp004.xlsx-HLA-I_tissue-exclusive_IDs-Unnamed_35
Genes (9): PCSK9, EPHB6, GIMD1, CDO1, WSCD2, SHH, PAX3, FCAMR, AMPH

Column: jitc-2020-002071supp004.xlsx-HLA-I_tissue-exclusive_IDs-Unnamed_39
Genes (6): RGL3, MRM3, MRM2, SPEG, RGMA, ZNF77

Column: jitc-2020-002071supp004.xlsx-HLA-I_tissue-exclusive_IDs-Unnamed_41
Genes (8): PERM1, ITLN2, LGI3, HOGA1, SLIT1, NCAM2, BIK, SLC25A10

Column: jitc-2020-002071supp004.xlsx-HLA-I_tissue-exclusive_IDs-Unnamed_43
Genes (6): TADA2B, GLP1R, HINT3, COPZ2, IHO1, TRABD2B

Column: jitc-2020-002071supp004.xlsx-HLA-I_tissue-exclusive_IDs-Unnamed_45
Genes (5): SV2B, SCMH1, ROM1, CLCNKB, MUC13

Column: jitc-2020-002071supp004.xlsx-HLA-I_tissue-exclusive_IDs-Unnamed_46
Genes (7): RIPK2, FMN2, RAB15, LY6L, SYBU, PEX7, MZF1

Column: jitc-2020-002071supp004.xlsx-HLA-I_tissue-exclusive_IDs-Unnamed_50
Genes (6): SAAL1, RARB, MBL2, PSD2, KCNJ1, TAAR6

Column: jitc-2020-002071supp004.xlsx-HLA-I_tissue-exclusive_IDs-Unnamed_56
Genes (5): RAMP3, WNT2B, GID4, SUDS3, FXYD4

Column: jitc-2020-002071supp004.xlsx-HLA-I_tissue-exclusive_IDs-Unnamed_57
Genes (6): GPM6A, RECQL4, ZNF17, RSPH9, KCNJ8, LGI1

Column: jitc-2020-002071supp004.xlsx-HLA-I_tissue-exclusive_IDs-Unnamed_58
Genes (6): ADCK1, UCN3, GRIK5, KIF23, KLF11, FUT2

Column: jitc-2020-002071supp004.xlsx-HLA-I_tissue-exclusive_IDs-Unnamed_60
Genes (5): ABCB9, PLIN5, CLCA4, WDR87, SPHK1

Column: jitc-2020-002071supp004.xlsx-HLA-I_tissue-exclusive_IDs-Unnamed_62
Genes (5): SLC17A3, KTI12, SHC2, GOLM2, EDNRA

Column: jitc-2020-002071supp004.xlsx-HLA-I_tissue-exclusive_IDs-Unnamed_65
Genes (5): FRRS1, TOP3A, KCNQ5, MANEA, PROCR

Column: jitc-2020-002071supp004.xlsx-HLA-I_tissue-exclusive_IDs-Unnamed_70
Genes (5): LCN6, PDIA2, TPH1, RC3H1, APOA5

Column: jitc-2020-002071supp004.xlsx-HLA-I_tissue-exclusive_IDs-Unnamed_71
Genes (5): SPON1, LCOR, SMAGP, ZFAT, ABCA6

Column: jitc-2020-002071supp004.xlsx-HLA-I_tissue-exclusive_IDs-Unnamed_72
Genes (5): HCAR1, KCNE3, NBPF1, KLKB1, FAIM

Column: jitc-2020-002071supp004.xlsx-HLA-I_tissue-exclusive_IDs-Unnamed_76
Genes (5): SYTL5, IAH1, CD47, TBX10, CFH

Column: jitc-2020-002071supp004.xlsx-HLA-I_tissue-exclusive_IDs-Unnamed_77
Genes (6): TIMP3, CBS, USF2, ERBB4, TEFM, OVOL1

Column: jitc-2020-002071supp004.xlsx-HLA-I_tissue-exclusive_IDs-Unnamed_80
Genes (5): EBNA1BP2, SMAD7, RAB23, KIFC2, SUSD6

Column: jitc-2020-002071supp004.xlsx-HLA-I_tissue-exclusive_IDs-Unnamed_83
Genes (5): GPC5, ECM2, EPYC, BTNL8, TM2D3

Column: jitc-2020-002071supp004.xlsx-HLA-I_tissue-exclusive_IDs-Unnamed_84
Genes (6): ESX1, LY86, XKR4, NOX4, SUPT16H, FBXO10

Column: jitc-2020-002071supp004.xlsx-HLA-I_tissue-exclusive_IDs-Unnamed_86
Genes (5): COX17, ALX3, WRAP53, NPR2, CDK15

Column: jitc-2020-002071supp004.xlsx-HLA-I_tissue-exclusive_IDs-Unnamed_87
Genes (5): CLTRN, PAM16, ABCA4, SFTA2, ALX1

Column: jitc-2020-002071supp004.xlsx-HLA-I_tissue-exclusive_IDs-Unnamed_112
Genes (5): SPMIP6, THAP2, DLG4, FCRL1, ACAD8

Column: jitc-2020-002071supp004.xlsx-HLA-I_tissue-exclusive_IDs-Unnamed_115
Genes (5): HCN2, CASC3, SHB, XYLB, MEMO1

Column: jitc-2020-002071supp004.xlsx-HLA-I_tissue-exclusive_IDs-Unnamed_123
Genes (5): ESPN, DCUN1D3, ULK1, CABP2, LSR

Column: jitc-2020-002071supp004.xlsx-HLA-II_tissue-exclusive_IDs-Unnamed_5
Genes (12): SGCA, GAGE6, PDE8A, P3H2, TIMM9, MYZAP, PLK5, PDPN, AGAP3, NUTM1, TAOK2, KCNC3

Column: jitc-2020-002071supp004.xlsx-HLA-II_tissue-exclusive_IDs-Unnamed_7
Genes (13): KCNJ1, DNER, AEBP2, GNL3L, KHK, LMTK1, SMPX, SLC25A15, SKIC3, TCTA, OAZ2, TRAK2, PNKP

Column: jitc-2020-002071supp004.xlsx-HLA-II_tissue-exclusive_IDs-Unnamed_10
Genes (12): ACOT2, VCX2, KPTN, MAMSTR, SGMS1, DDB2, RBM6, YLPM1, THAP4, CWC22, EPYC, WASF3

Column: jitc-2020-002071supp004.xlsx-HLA-II_tissue-exclusive_IDs-Unnamed_11
Genes (13): AP4S1, NPY1R, ATL1, AGGF1, KDM5C, CRTAM, BMS1, FCRL4, ANO10, ACOX2, SKIL, CNDP1, RSAD2

Column: jitc-2020-002071supp004.xlsx-HLA-II_tissue-exclusive_IDs-Unnamed_12
Genes (13): DOK3, GNB5, KIF1B, TRAF5, YBEY, TFPI, STS, PCNP, EMC3, NXPE1, EXOC2, P2RY2, STK40

Column: jitc-2020-002071supp004.xlsx-HLA-II_tissue-exclusive_IDs-Unnamed_13
Genes (11): NTM, DDX20, NXPE4, SLC33A2, SNX13, TRPV5, HBEGF, LGI4, NOP2, ARSF, UBTD1

Column: jitc-2020-002071supp004.xlsx-HLA-II_tissue-exclusive_IDs-Unnamed_14
Genes (18): PGBD1, ARSK, VWCE, FZD4, UBXN7, CUL7, ASTL, DDX49, WIPI2, APBB1, NLRP9, GORAB, PRDM5, TTL, OTOP2, CNNM2, KCNH8, KLF17

Column: jitc-2020-002071supp004.xlsx-HLA-II_tissue-exclusive_IDs-Unnamed_16
Genes (11): OBP2B, BUB1B, ZPR1, ASB15, FCRLA, AP1S1, DCAF6, TRAF4, MYO5B, KNSTRN, KCNN1

Column: jitc-2020-002071supp004.xlsx-HLA-II_tissue-exclusive_IDs-Unnamed_18
Genes (14): EIF3E, FMO1, MSX1, MUC19, PTPRR, TTI1, WDR55, COASY, BDNF, PREX1, CLIP3, CEPT1, NFS1, NCOA2

Column: jitc-2020-002071supp004.xlsx-HLA-II_tissue-exclusive_IDs-Unnamed_20
Genes (11): GP9, REEP3, DPEP2, KRT38, AJM1, TGM6, PNMA1, UPK3A, WDR62, CLGN, YIF1A

Column: jitc-2020-002071supp004.xlsx-HLA-II_tissue-exclusive_IDs-Unnamed_25
Genes (15): SLC18A3, ISLR2, ENO4, SLC30A3, LCA5, MEF2A, GAGE7, COQ7, CASP6, SYVN1, EXOC6, NOP10, TAF1C, BMI1, ELP3

Column: jitc-2020-002071supp004.xlsx-HLA-II_tissue-exclusive_IDs-Unnamed_27
Genes (16): IRAK2, GAGE5, FOXP3, PEBP4, RFTN1, DHRS9, TRIL, SOCS4, FGD5, FOXK1, ERCC2, PHF5A, PNOC, CLOCK, FBLN5, MDM4

Column: jitc-2020-002071supp004.xlsx-HLA-II_tissue-exclusive_IDs-Unnamed_28
Genes (14): CARTPT, MYEF2, AP3S2, RPTOR, P4HA3, ETV3, NR1I2, BNC2, TADA3, ACBD4, CASP8, PBX1, NET1, PDK1

Column: jitc-2020-002071supp004.xlsx-HLA-II_tissue-exclusive_IDs-Unnamed_29
Genes (11): ETHE1, ARL6, PLCB1, ZNF70, SAMD8, HECW2, DLG2, INHA, UBE2H, RNF31, EVA1C

Column: jitc-2020-002071supp004.xlsx-HLA-II_tissue-exclusive_IDs-Unnamed_30
Genes (10): NACA2, KALRN, MITF, STK24, TREX1, SNF8, MEGF6, DPM3, NUP88, DLL1

Column: jitc-2020-002071supp004.xlsx-HLA-II_tissue-exclusive_IDs-Unnamed_31
Genes (11): WDR75, VPS16, ZIC5, TNNI3, C1D, TOX, STAG2, LZTS2, MSH3, WDR45, FBXO24

Column: jitc-2020-002071supp004.xlsx-HLA-II_tissue-exclusive_IDs-Unnamed_34
Genes (12): MGMT, RESF1, ASB18, WWC1, KMT2A, FCRL2, CSTF1, FHL3, MYOM3, AQP7, KCNK3, PCGF2

Column: jitc-2020-002071supp004.xlsx-HLA-II_tissue-exclusive_IDs-Unnamed_35
Genes (12): RUSC2, FADS1, EXOC3, PUM3, PNPO, EMD, MUC13, MAJIN, PLK1, OR4K5, MTA1, MEGF9

Column: jitc-2020-002071supp004.xlsx-HLA-II_tissue-exclusive_IDs-Unnamed_38
Genes (11): SMAD6, EVPL, ICMT, PTTG1, MPL, CCNJL, RAI1, ELP1, PRR11, CDX4, OBP2A

Column: jitc-2020-002071supp004.xlsx-HLA-II_tissue-exclusive_IDs-Unnamed_39
Genes (10): SPNS2, CLRN3, IRX6, WAC, MORN1, TRPV6, FHDC1, MTM1, GSTA4, ATM

Column: jitc-2020-002071supp004.xlsx-HLA-II_tissue-exclusive_IDs-Unnamed_40
Genes (11): LSM7, GMEB2, NKTR, TBCE, CGAS, TKTL2, LPAR4, EMC8, PUS7L, ATOH1, SCOC

Column: jitc-2020-002071supp004.xlsx-HLA-II_tissue-exclusive_IDs-Unnamed_42
Genes (11): NRAP, PALS1, MAL2, SCN1A, SLC31A2, BMP7, COG2, INF2, PERP, UTP15, PALMD

Column: jitc-2020-002071supp004.xlsx-HLA-II_tissue-exclusive_IDs-Unnamed_47
Genes (12): ABCG8, GATC, PARVB, PGP, YIPF5, OR5H6, YPEL1, SSX2IP, DAPK3, SULT1A1, LEF1, NLK

Column: jitc-2020-002071supp004.xlsx-HLA-II_tissue-exclusive_IDs-Unnamed_48
Genes (10): CNOT8, CEP72, SPDYA, EDA, CKLF, RTN2, SUN1, CTC1, COQ9, OLFM2

Column: jitc-2020-002071supp004.xlsx-HLA-II_tissue-exclusive_IDs-Unnamed_49
Genes (11): TOB2, KCNA1, CBLN3, TCF12, KCNQ3, TRPC7, REEP1, TRIOBP, TAL1, PSENEN, CXCL8

Column: jitc-2020-002071supp004.xlsx-HLA-II_tissue-exclusive_IDs-Unnamed_51
Genes (10): PHC1, GMPR, DTWD2, ARAP1, PER3, ZMYM2, MCL1, RASIP1, SPAG7, NAB1

Column: jitc-2020-002071supp004.xlsx-HLA-II_tissue-exclusive_IDs-Unnamed_52
Genes (10): TREX2, SACS, EPDR1, CSMD1, UTP18, TTC9C, MYCN, COL4A3, GLE1, ABR

Column: jitc-2020-002071supp004.xlsx-HLA-II_tissue-exclusive_IDs-Unnamed_54
Genes (10): ERO1B, TENT4A, NSUN5, UBE2O, SNX24, UQCC5, SUZ12, RECK, RBM20, NEK6

Column: jitc-2020-002071supp004.xlsx-HLA-II_tissue-exclusive_IDs-Unnamed_57
Genes (8): NBEA, GBP3, SNX25, BIRC3, PAGE5, HNMT, UTP4, TLE7

Column: jitc-2020-002071supp004.xlsx-HLA-II_tissue-exclusive_IDs-Unnamed_58
Genes (8): SUMO2, ABHD6, FOXR2, HAUS7, TRIQK, MTRR, FCAMR, GRIK1

Column: jitc-2020-002071supp004.xlsx-HLA-II_tissue-exclusive_IDs-Unnamed_59
Genes (9): RELL1, NCAN, WHAMM, ESRP1, WDR17, BRD3, FSHR, LUC7L, ATP9B

Column: jitc-2020-002071supp004.xlsx-HLA-II_tissue-exclusive_IDs-Unnamed_61
Genes (11): FZD8, LMF1, POLR3E, HMCN2, MED13, NRM, LOXL3, CEP20, MICU1, NDNF, NKD2

Column: jitc-2020-002071supp004.xlsx-HLA-II_tissue-exclusive_IDs-Unnamed_62
Genes (9): CSK, KCNA2, LAT, SYTL4, DSCAM, CPNE5, DLG3, ADCY5, CEP76

Column: jitc-2020-002071supp004.xlsx-HLA-II_tissue-exclusive_IDs-Unnamed_63
Genes (10): CCNB1, ICAM5, G6PC1, LRRD1, RBM17, TRIB2, EXTL3, ADCK5, BICC1, PWP2

Column: jitc-2020-002071supp004.xlsx-HLA-II_tissue-exclusive_IDs-Unnamed_64
Genes (10): ADTRP, HDAC4, COX8C, PSD3, AACS, MBD6, CRLF3, TLE1, ADCY2, CFH

Column: jitc-2020-002071supp004.xlsx-HLA-II_tissue-exclusive_IDs-Unnamed_67
Genes (8): GDF1, MOB4, MGARP, LAGE3, AKAP9, STAG3, SMG1, POLR3A

Column: jitc-2020-002071supp004.xlsx-HLA-II_tissue-exclusive_IDs-Unnamed_70
Genes (7): MYPN, PLAC8, MKRN1, KCNB2, TEX55, MPHOSPH10, NELL1

Column: jitc-2020-002071supp004.xlsx-HLA-II_tissue-exclusive_IDs-Unnamed_71
Genes (10): ZC3HC1, GPRIN3, IMPG1, FANCB, GMPPA, MECR, RBM47, CCNG1, C5AR2, JMY

Column: jitc-2020-002071supp004.xlsx-HLA-II_tissue-exclusive_IDs-Unnamed_74
Genes (10): NCLN, AXIN2, SIK2, EED, DTX4, C4BPB, GPC5, EYA3, NSG2, PDE1C

Column: jitc-2020-002071supp004.xlsx-HLA-II_tissue-exclusive_IDs-Unnamed_76
Genes (8): SCGN, TCEA2, CERS2, SUGP1, IRF5, EFNA3, SMAD2, RAG2

Column: jitc-2020-002071supp004.xlsx-HLA-II_tissue-exclusive_IDs-Unnamed_77
Genes (8): RFX5, SCEL, NLRP7, IL36B, CSN2, TLE4, FDX1, NIPAL1

Column: jitc-2020-002071supp004.xlsx-HLA-II_tissue-exclusive_IDs-Unnamed_81
Genes (7): ARSD, BAZ2A, KCNK6, OCRL, HAO2, LSG1, OLR1

Column: jitc-2020-002071supp004.xlsx-HLA-II_tissue-exclusive_IDs-Unnamed_88
Genes (6): FBXL8, ASB11, DRAM1, KDM4A, GADL1, CDK7

Column: jitc-2020-002071supp004.xlsx-HLA-II_tissue-exclusive_IDs-Unnamed_90
Genes (6): NFRKB, KCTD8, SIK3, GIPC2, GRM6, FHAD1

Column: jitc-2020-002071supp004.xlsx-HLA-II_tissue-exclusive_IDs-Unnamed_92
Genes (5): MFN2, RFX7, RIOK1, TACC3, CHPT1

Column: jitc-2020-002071supp004.xlsx-HLA-II_tissue-exclusive_IDs-Unnamed_94
Genes (5): TTC17, TINF2, IDI1, ROCK1, SSU72

Column: jitc-2020-002071supp004.xlsx-HLA-II_tissue-exclusive_IDs-Unnamed_97
Genes (6): PELI2, CR1L, KCNN4, RDH16, CCNA2, WIPF3

Column: jitc-2020-002071supp004.xlsx-HLA-II_tissue-exclusive_IDs-Unnamed_106
Genes (5): DR1, XPC, NBPF9, NKD1, GCC2

Column: jitc-2020-002071supp004.xlsx-HLA-II_tissue-exclusive_IDs-Unnamed_108
Genes (5): RNF34, ATF7IP, CERS4, YIPF2, MED23

Column: jitc-2020-002071supp004.xlsx-HLA-II_tissue-exclusive_IDs-Unnamed_110
Genes (5): DKC1, SOST, TCAF2, ADHFE1, RBBP5

Column: jitc-2020-002071supp004.xlsx-HLA-II_tissue-exclusive_IDs-Unnamed_111
Genes (5): CNR1, ABCA5, PIGS, CHTOP, MPP7

Column: jitc-2020-002071supp004.xlsx-HLA-II_tissue-exclusive_IDs-Unnamed_112
Genes (5): JAGN1, ETS1, TMC1, NF1, RBM12

Column: jitc-2020-002071supp004.xlsx-HLA-II_tissue-exclusive_IDs-Unnamed_119
Genes (5): CBARP, HMGN5, IRF8, PECR, BAP1

Column: jitc-2020-002071supp004.xlsx-HLA-II_tissue-exclusive_IDs-Unnamed_120
Genes (5): DYNC2I1, FZD7, RFK, STT3B, TPST1

Column: jitc-2020-002071supp004.xlsx-HLA-II_tissue-exclusive_IDs-Unnamed_121
Genes (7): CPSF3, PLCH2, DNAJC19, TSSK4, NIP7, SCN3A, SNED1

Column: jitc-2020-002071supp004.xlsx-HLA-II_tissue-exclusive_IDs-Unnamed_123
Genes (5): MST1R, OCA2, PMM2, CLMN, PKN2

Column: jitc-2020-002071supp004.xlsx-HLA-II_tissue-exclusive_IDs-Unnamed_130
Genes (5): KCNH3, THADA, INHBA, SLC34A3, WDR6

Column: jitc-2020-002071supp004.xlsx-HLA-II_tissue-exclusive_IDs-Unnamed_131
Genes (5): ZNF43, PARP12, IRAG1, TSFM, MTMR1

Column: jitc-2020-002071supp004.xlsx-HLA-II_tissue-exclusive_IDs-Unnamed_133
Genes (5): SFXN5, ECT2, PREX2, CDR2L, SYTL1

Column: jitc-2020-002071supp004.xlsx-HLA-II_tissue-exclusive_IDs-Unnamed_137
Genes (5): DDHD2, OTOG, ITFG2, BMP8A, TACR3

Column: jitc-2020-002071supp004.xlsx-HLA-II_tissue-exclusive_IDs-Unnamed_141
Genes (5): TRPV3, WASF3, EDNRB, MEPE, DDX4

Column: jitc-2020-002071supp004.xlsx-HLA-II_tissue-exclusive_IDs-Unnamed_151
Genes (5): SGIP1, GPRC5A, SNX32, SLC44A3, EXOC4

Column: jitc-2020-002071supp004.xlsx-HLA-II_tissue-exclusive_IDs-Unnamed_181
Genes (5): RNF39, MTSS2, TCF15, IGFN1, MX2

Column: jitc-2020-002071supp006.xlsx-CT-Unnamed_1
Genes (422): CTCFL, MAGEB3, RBMY1B, AURKA, TDRD5, HSF5, COX6B2, MIA2, CDCA5, PRR30, RPL10L, MAJIN, ASB9, XAGE3, TPX2, BAGE4, LYZL1, SYNGR4, ARMC3, SEPTIN14, MAGEB5, SAXO1, SGO2, SPANXN5, ADAM18, PASD1, HMGB4, TEX15, MAGEC1, ZCWPW1, TDRD12, CIMAP1A, FMR1NB, GAGE13, SYCP2, TEX14, CSAG1, SPPL2C, GAGE12I, TESMIN, FAM170A, DNAI7, TRIM71, ADAD2, TKTL2, TXNDC2, BRME1, MEIOB, CNOT9, GAGE4, RBMY1A1, SPAG1, TFDP3, MAGEA9, MAGEA2, OLAH, NOL4, PRSS37, SMC1B, SPACA3, PNMA5, TEX44, ANKRD45, MORC1, GTSF1, CDCA8, PAGE1, KIF20B, PDHA2, MAGEA6, POTED, VCX2, NR6A1, CENPH, SLC26A8, C16orf86, DRC2, RBMY1E, FBXO39, ACRBP, FANK1, TACC3, PTPN20, SPANXN3, TMEM89, GOLGA6C, SPAM1, LY6K, MAGEB4, POTEB, CRISP2, SPAG17, SAXO4, TSPYL6, AKAP4, GARIN4, SPEF2, ADAM32, SPATA33, GTSF1L, SPANXB1, SPO11, BOLL, TSSK1B, TMEM108, DMC1, SYCP1, PRSS54, PRSS58, CTAGE1, SSX2IP, NLRP4, PRSS50, DPEP3, SMCP, MAGEA4, MAGEA3, FAM133A, SPACDR, DYNLRB2, RNF17, CABYR, HDGFL1, CSAG2, PSMA8, TSSK6, SSX1, CCDC33, DEFB119, TMEFF1, SPAG9, PNLDC1, MAGEB2, GAGE12H, BRDT, SPMAP2, OIP5, PRM2, CAGE1, UTF1, TCP10L, CT47B1, IRGC, SYCP3, DCAF12L1, LYZL2, GAGE12B, MAGEA11, CT55, KNL1, CABS1, NKX2-8, PRM1, LIN28B, PAGE5, ADIG, PIH1D2, SPANXD, ZMYND10, FTHL17, CCDC83, GAGE2A, ATP1A4, RGS22, ZC2HC1B, FATE1, ACTL8, CHODL, ZNRF4, SOX30, DDX25, RSPH6A, DNAAF1, SSX2, MAGEC2, TPPP2, CCT8L2, SYCE2, DMRTC2, SPINK2, PBK, MEIOC, TEX38, OTOA, ARRDC5, ADAD1, MAGEB10, H1-6, HORMAD2, TMCO2, GAGE12G, DNALI1, SPANXA1, FAM9B, SPATA31F1, PAGE3, TMEM31, CEP55, TPTE2, AKAP3, CT45A3, RBMXL2, MAEL, RBM46, DCAF12, PRSS55, GAGE7, GAGE5, TEKT4, PLAC1, INSL6, SPANXC, MSH4, CAPN11, DNAAF8, PAGE2, GPAT2, ELOA2, PRND, CBLL2, NANOS2, C3orf22, VCX3A, SPACA9, CBY2, VCX, ELOVL4, CHCT1, BANF2, C5orf58, DDX4, CTNNA2, TENT5D, GAGE6, MAGEB6, ACTL7B, TSPY2, MYO1H, EQTN, DAZL, KCTD19, MYCBPAP, ACSBG2, LYZL4, DKKL1, FAM9C, SEPTIN4, TRIM49, CCDC110, SYCE1, DMRTB1, ODF1, LRWD1, DDX43, CPXCR1, CTAG1A, CFAP300, LELP1, DDX53, POTEH, RBMY1F, SSX3, MLF1, HSD17B3, ORC6, SEMG1, KPNA2, LDHC, CT45A5, RNF113B, TSKS, REC114, GAGE12F, TEKT3, ACR, ACTL9, AQP5, SPAG4, EPPIN, CT45A6, GAGE8, HORMAD1, DMRT1, DEUP1, NXF2, SSX7, ODF4, TRIM36, SPATA19, TEX12, SPATA22, SPANXN1, IGSF11, WDR62, NUTM1, VCX3B, TSGA10, H1-7, NUF2, PIWIL2, ZNF165, SPA17, PDCL2, KIAA1210, TRIML1, TEX101, ODF2, RPA4, SPAG8, ADAM29, LIPI, MAGEB1, DPPA2, PAGE4, PRSS21, KIF2C, BAGE, BAGE5, YBX2, LEMD1, DEFB123, CDKL4, TKTL1, TEX30, POTEE, STAG3, MAGEA12, HSPB9, TMPRSS12, SUN3, ACTRT2, TEKT5, TPTE, EID3, BLTP2, IHO1, ASZ1, SLCO6A1, PAGE2B, SAGE1, ENTHD1, SSX5, FKBP6, TRIM42, TEX55, NME8, SPACA4, ZPBP, CT45A2, LUZP4, C1orf56, SHCBP1L, SPANXN2, TDRD6, SPACA1, SPAG6, NAA11, TSBP1, RBM44, MAGEC3, GAGE12J, XAGE5, CCDC62, PRAME, CT47A1, DCAF4L2, EFCAB5, CXorf66, TSPY3, ROPN1B, TTK, CALR3, IL13RA2, SPANXN4, FBXO24, GAGE1, TAF7L, NUP210L, TULP2, ATAD2, ARX, PHOSPHO1, C5orf47, DAW1, FSIP1, SSX4, RIBC1, POTEG, POTEA, DNAJB8, BAGE3, TMEFF2, GLIPR1L1, MAGEA8, ZPBP2, ROPN1L, CBLN1, SRSF12, KASH5, MAGEA1, CCIN, CEP290, L1TD1, STK31, PGK2, CT45A1, POTEC, ACRV1, FTMT, ODAD2, BCL2L14, MAGEA10, CCNB2, ADAM2, TDRD1, ROPN1, GPATCH2, UBE2S, RHOXF1, KDM5B, GAPDHS, TEX11
